Gene lists read by software from the paper's tables and supplementary files (Rummagene). Names were converted to human gene symbols, whatever the organism studied; row order is not kept.

Genes (11): ACTG1, CDH23, GJB2, ILDR1, LMX1A, MYH9, OTOG, POU3F4, SLC26A4, SMPX, TMPRSS3
Column: 405_2024_8993_MOESM1_ESM.docx-0-Gene

Paper: PMC11805888
